Paper: PMC11044908
Gene lists read by software from the paper's tables and supplementary files (Rummagene). Names were converted to human gene symbols, whatever the organism studied; row order is not kept.

Column: v319.xml-Table_4-Target_Enzyme
Genes (6): UGT2B7 CYP2C9 CYP3A4 UGT1A1 UGT1A4 UGT1A9
